Paper: PMC9615426
Source: Rummagene, which extracts columns of genes from supplementary tables. Genes are given as human symbols even where the study used another organism, and not in the table's order.

Column: v1.xml-TABLE_3-Unnamed_0
Genes (9): CR1 ADAM10 SORL1 NYAP1 PTK2B SLC24A4 FERMT2 CASS4 ACE
